Paper: PMC9837007
Gene lists read by software from the paper's tables and supplementary files (Rummagene). Names were converted to human gene symbols, whatever the organism studied; row order is not kept.

Column: 13353_2022_733_MOESM4_ESM.docx-0-Gene_symbol
Caption: all index patients and to study their familial segregation. Segregation analysis was conducted in 2**1**  (DOCX 19 kb)
Genes (8): GUCY2D, CEP290, LRAT, NMNAT1, LCA5, CRB1, RPGRIP1, CRX
